Gene lists read by software from the paper's tables and supplementary files (Rummagene). Names were converted to human gene symbols, whatever the organism studied; row order is not kept.

Genes (2020): AASDHPPT, ABCA5, ABCB8, ABCB9, ABCD2, ABCD4, ABCE1, ABCF1, ABHD10, ABHD13, ABHD14A, ABHD15, ABHD18, ABRACL, ACAD11, ACAD9, ACADSB, ACBD3, ACBD6, ACLY, ACP2, ACP6, ACTN3, ADAM8, ADAMTSL3, ADCY6, ADCY9, ADGRF3, ADH1B, ADO, AFG2B, AFTPH, AGAP6, AGGF1, AGL, AGPAT1, AGRN, AGTPBP1, AHDC1, AIFM1, AJAP1, AK8, AKAIN1, AKAP17A, AKAP9, AKIP1, AKR1C3, AKR7A3, ALDH9A1, ALG1L2, ALKBH2, AMFR, AMIGO1, AMT, ANAPC13, ANGPTL4, ANKFY1, ANKHD1, ANKRD11, ANKRD13B, ANKRD13D, ANKRD34B, ANKRD36, ANKRD36B, ANKRD36C, ANKRD50, ANKRD9, ANKS1B, ANKS4B, ANKZF1, ANO5, ANO6, ANXA2, ANXA5, ANXA7, AOC2, AP1AR, AP2A1, AP2M1, AP3S1, AP5B1, APBB1, APOBEC4, APOBR, APOL6, APP, APPL1, APPL2, APRT, AQP3, ARHGAP12, ARHGAP26, ARHGAP39, ARHGAP45, ARHGEF12, ARHGEF37, ARHGEF40, ARID1A, ARID5B, ARL13B, ARL14EP, ARL16, ARL17B, ARL6IP5, ARL8B, ARMC10, ARMCX1, ARPIN, ARPIN-AP3S2, ARRB1, ARRDC1, ASAP2, ASB7, ASIC3, ASNSD1, ASPRV1, ASXL1, ATAD1, ATAD3A, ATAD5, ATF7, ATG2A, ATG3, ATG4B, ATG9B, ATL3, ATM, ATN1, ATOH7, ATOH8, ATP10A, ATP13A1, ATP1A1, ATP1B1, ATP5F1A, ATP5F1B, ATP5F1E, ATP5IF1, ATP5MC3, ATP5ME, ATP5MJ, ATP5MK, ATP5PO, ATP6AP2, ATP6V0B, ATP6V1A, ATP6V1B2, ATP6V1E1, ATP6V1F, ATP6V1G1, ATP6V1G2, ATP8B2, ATP9B, ATXN2L, ATXN7L2, ATXN7L3B, AUTS2, AXL, B3GALT6, B3GLCT, B4GAT1, BAG4, BAG5, BAG6, BAIAP2, BAZ1A, BBIP1, BBS12, BCAP31, BCAS2, BCL2L15, BCLAF3, BCO2, BEND6, BEST1, BEX1, BEX3, BEX5, BGN, BHLHE22, BICD2, BIVM, BIVM-ERCC5, BLCAP, BLOC1S2, BLTP1, BLZF1, BMERB1, BMP1, BMS1, BNIP3L, BOD1, BPTF, BRCC3, BRD10, BRD2, BRD3, BRD4, BRF1, BRICD5, BRSK2, BSN, BSND, BTBD17, BTBD18, BTBD19, BTF3, BUB3, C10orf105, C11orf42, C11orf87, C14orf119, C15orf62, C16orf54, C1orf74, C20orf144, C20orf202, C20orf204, C21orf140, C2CD3, C3orf49, C4B, C4orf54, C5orf47, C6orf163, C6orf89, C9orf40, C9orf78, CA10, CA8, CACNA1A, CACNA1B, CACNB4, CACUL1, CADM1, CALCOCO2, CALHM5, CALM2, CAMK4, CAPN2, CARD19, CARM1, CATSPER2, CBFA2T3, CBR4, CBX4, CBX6, CC2D1A, CCDC120, CCDC125, CCDC138, CCDC167, CCDC183, CCDC184, CCDC191, CCDC200, CCDC43, CCDC57, CCDC66, CCDC82, CCDC85B, CCDC89, CCDC92, CCHCR1, CCT3, CCT7, CD14, CD151, CD2BP2, CD47, CD55, CDC123, CDC16, CDC42BPA, CDC42BPB, CDC42BPG, CDC42SE1, CDC42SE2, CDCA3, CDCP1, CDK10, CDK12, CDSN, CEBPD, CEBPZOS, CELF3, CENATAC, CENPC, CENPP, CENPX, CEP20, CEP295, CEP95, CEPT1, CERS5, CES2, CES3, CFAP251, CFAP36, CFAP54, CFAP65, CFAP97, CFB, CFL1, CFL2, CHAD, CHCHD1, CHCHD7, CHD1, CHD2, CHD9, CHID1, CHL1, CHM, CHMP1B, CHMP6, CHSY1, CHUK, CHURC1, CIAO1, CIB1, CISD2, CIZ1, CKAP4, CLASP2, CLDN15, CLDN19, CLIC4, CLIP1, CLUH, CMAS, CMPK1, CMTM3, CNBP, CNGA1, CNKSR2, CNNM4, CNOT6L, CNOT7, CNPY1, CNST, CNTF, COA3, COA5, COG1, COG6, COG7, COL28A1, COL4A5, COPB1, COPB2, COPRS, COPS5, COPS9, COPZ1, COQ3, COX11, COX16, COX17, COX20, COX4I1, COX5B, COX6B1, COX6B2, COX6C, COX7A1, COX7A2, COX7A2L, COX8A, COXFA4, CPAP, CPEB1, CPLANE1, CPLX2, CRB1, CRCP, CREG1, CRIP1, CRIP3, CRTAP, CRTC3, CRYZL1, CSDC2, CSGALNACT2, CSMD2, CSRNP3, CSTF3, CTDSP2, CTDSPL, CTDSPL2, CTNND1, CTSF, CTXN1, CUL9, CWF19L2, CXXC1, CXorf38, CYB561A3, CYC1, CYCS, CYP2R1, CYP2U1, CYP7B1, CYRIA, CZIB, D2HGDH, DAB2IP, DAND5, DCAF1, DCLRE1C, DCPH1, DCTN2, DCTN5, DCTPP1, DCXR, DDAH2, DDN, DDX19B, DDX28, DDX42, DDX51, DDX53, DENND4A, DENND4B, DENND4C, DENND6A, DERL1, DGCR6, DHRS3, DHTKD1, DHX34, DHX57, DHX9, DIABLO, DIAPH1, DIP2C, DIPK1A, DIS3L2, DISP2, DLG5, DLST, DMAC1, DMWD, DNAAF5, DNAH14, DNAJB14, DNAJB9, DNAJC14, DNAJC21, DNAJC24, DNAJC28, DNAJC9, DNAL1, DNASE1, DNER, DNM3, DNMT1, DOK2, DPAGT1, DPH7, DPY19L2, DPYD, DRC3, DRG1, DSTN, DTD1, DTX1, DUOX1, DUSP19, DUT, DVL3, DYNC1H1, DYNLT3, DZIP1L, ECHS1, ECI2, ECT2, EEF1A1, EEF1AKMT3, EEF2, EFCAB7, EFHC2, EFR3A, EHBP1L1, EHMT1, EID1, EID3, EIF1AY, EIF2S2, EIF3C, EIF4A2, EIF4E, EIF4E1B, EIF4ENIF1, EIF5A2, ELAVL4, ELMOD2, EMC4, EMSY, ENDOG, ENOPH1, ENTPD3, ENTPD5, EP300, EPB41, EPG5, EPHB3, EPHX1, EPM2AIP1, EPRS1, EPS15L1, ERCC6L, ERGIC1, ERICH2, ERICH3, ERVH48-1, ERVW-1, ESD, ESRRA, ETFA, ETFRF1, EXOSC4, EYA3, EYS, EZH1, F11R, F5, FAM114A1, FAM131C, FAM13C, FAM167B, FAM168B, FAM169A, FAM174A, FAM185A, FAM186A, FAM187A, FAM199X, FAM20C, FAM216A, FAM220A, FAM222B, FAM228A, FAM229A, FAM229B, FAM90A26, FAM91A1, FANCA, FAR1, FASTKD1, FASTKD5, FAT4, FAXDC2, FBLL1, FBXL16, FBXL18, FBXL5, FBXL7, FBXO32, FBXO38, FBXO41, FCHO2, FEM1B, FEZ2, FGF17, FGFRL1, FIGNL1, FKBP2, FLCN, FLOT1, FLRT2, FMN1, FMN2, FMNL1, FN3K, FNBP1, FNBP4, FNDC5, FOXJ3, FOXK1, FOXO1, FPR2, FRAT2, FRMD5, FRMPD2, FRS2, FSAF1, FSBP, FSIP2, FUT1, FYCO1, G3BP2, GAB3, GABPA, GABRA6, GABRB2, GABRD, GADD45GIP1, GAK, GALNT17, GALT, GARIN1A, GARNL3, GATAD1, GATAD2A, GATAD2B, GATD1, GBP4, GDAP2, GDI1, GDNF, GEMIN4, GET1, GET3, GFPT1, GGH, GGTA1, GHITM, GHRL, GIGYF1, GIMAP8, GIT2, GKAP1, GLDN, GLI4, GLIPR1L1, GLIS1, GLO1, GLRX5, GLUD2, GMFB, GNG3, GNPDA2, GOLGA1, GOLGA4, GOLGA6L7, GOLIM4, GOLM2, GOLT1B, GON7, GP1BA, GPALPP1, GPATCH4, GPATCH8, GPC5, GPM6A, GPR137, GPR137C, GPR173, GPR18, GPR183, GPR22, GPR37L1, GPR52, GPR82, GPR85, GPRASP1, GPRASP2, GPRC5C, GPS1, GPT, GRAMD1C, GRAMD2B, GREP1, GRIN3A, GRINA, GRK6, GRTP1, GSTK1, GSTM2, GSTM4, GTF2A1, GTF2E2, GTF2F2, GTF2H4, GUCY1A1, GUK1, GUSB, GXYLT2, H1-0, H1-10, H1-5, H2BC12, H4C16, H4C3, HAT1, HAUS2, HAUS3, HAX1, HBS1L, HCLS1, HCN1, HDAC11, HDAC3, HDGF, HDHD2, HECTD4, HEPN1, HEXA, HEXIM1, HHLA2, HIBCH, HIC2, HIF1AN, HIGD1A, HINT1, HINT3, HK3, HLA-DMB, HLA-F, HNRNPF, HNRNPK, HNRNPU, HNRNPUL2, HOGA1, HPRT1, HPS3, HPSE, HRH1, HS3ST4, HS6ST2, HSBP1, HSBP1L1, HSPA1B, HSPA9, HSPB8, HTT, HYDIN, HYI, HYKK, HYLS1, ICE1, IDUA, IER3IP1, IFI27L1, IFNAR1, IFNAR2-IL10RB, IFNB1, IFT140, IFT172, IFT54, IGFL4, IGLON5, IGSF8, IL17REL, IL18BP, IL1RAP, ILF2, ILKAP, ILRUN, IMP3, IMPDH2, INAFM2, ING5, INHBE, INO80D, INPPL1, INSL3, INTS1, INTS11, INTS3, IRF2BP1, IRF2BP2, IRGQ, ISCA1, ISCU, ISG15, ITFG1, ITGA1, ITGA10, ITGB2, ITGB7, ITPRIPL1, ITPRIPL2, ITSN1, IVNS1ABP, JAGN1, JAKMIP2, JAKMIP3, JPH3, JPT1, JRKL, KANSL1L, KAZN, KBTBD12, KBTBD3, KBTBD4, KBTBD6, KBTBD7, KCNA3, KCNC1, KCNF1, KCNK12, KCNT2, KCTD8, KDM2A, KDM4B, KDM4D, KDM6A, KDM6B, KIAA0232, KIAA1328, KIAA1586, KIAA1671, KICS2, KIDINS220, KIFBP, KIFC2, KLC1, KLHDC3, KLHL11, KLHL28, KLHL3, KLRD1, KMT2B, KMT2D, KMT5C, KPNA5, KRABD2, KRABD4, KRT222, KRTAP5-1, KYAT1, L1TD1, LAGE3, LAMA5, LAMB3, LAMTOR2, LAMTOR4, LARP6, LARP7, LARS1, LCMT2, LCOR, LDHAL6B, LDLRAP1, LDOC1, LEAP2, LEPROT, LETM1, LETM2, LHFPL2, LHFPL7, LIG4, LIME1, LIMS1, LIN52, LIN7C, LMTK3, LOC122539214, LOC124900286, LOC124900467, LOXL2, LPL, LRATD1, LRATD2, LRBA, LRFN3, LRP11, LRP4, LRRC3B, LRRC63, LRRC70, LRRC74B, LRRC8B, LRRC8C, LRRK1, LRRK2, LSM11, LSM2, LSM3, LSM8, LSMEM1, LSMEM2, LSS, LTAP1, LTBP3, LTN1, LY6G5B, LYPD6, LYSMD3, LYVE1, MAB21L2, MAB21L3, MADD, MAF, MAFF, MAGEE1, MAGEF1, MAGEH1, MAGI2, MAGOH, MAK, MAML1, MAML2, MAML3, MANEA, MANEAL, MANSC4, MAP3K11, MAP3K19, MAP3K5, MAP7D2, MAPK8IP3, MARCHF7, MARVELD2, MAST1, MATCAP1, MAU2, MB21D2, MBLAC1, MBNL1, MBOAT7, MCCD1, MCMBP, MCRIP1, MCRS1, MDC1, MDM4, MEA1, MECP2, MED30, METTL2B, MFAP5, MFN2, MGAM2, MGRN1, MIB2, MICAL3, MICOS10, MICU2, MICU3, MIDEAS, MIEN1, MIER1, MIER3, MIF, MIGA1, MINK1, MLF1, MLXIP, MMP21, MMRN2, MMS19, MMUT, MNMIP1, MOAP1, MOCS2, MORC4, MOV10, MPC2, MPPED1, MRFAP1, MRFAP1L1, MRGPRF, MRNIP, MRPL12, MRPL20, MRPL33, MRPL35, MRPL36, MRPL38, MRPL46, MRPL49, MRPL54, MRPL57, MRPL9, MRPS11, MRPS17, MRPS22, MRPS26, MRPS28, MS4A4E, MSI2, MSL2, MSS51, MT1E, MTARC1, MTBP, MTDH, MTERF1, MTF2, MTM1, MTMR10, MTOR, MUC12, MUC6, MVD, MXRA8, MYBPC1, MYL12B, MYO15B, MYO18A, MYO1C, MYPOP, N4BP2L2, NAA16, NAA38, NAB2, NABP2, NAF1, NALF1, NAP1L2, NAP1L5, NAPEPLD, NAPG, NARS1, NAT10, NAXE, NBEA, NBR1, NCK1, NCKAP5L, NCKIPSD, NCOR1, NCR3LG1, NDOR1, NDST2, NDUFA1, NDUFA13, NDUFA2, NDUFA5, NDUFA8, NDUFAF6, NDUFB1, NDUFB11, NDUFB3, NDUFB6, NDUFB9, NDUFC2, NDUFS3, NDUFS5, NDUFS6, NDUFV2, NECAP2, NECTIN3, NEDD8, NEK5, NEK7, NELFA, NELFB, NEMF, NEMP2, NEU1, NEURL1, NF2, NFASC, NFIC, NFS1, NGLY1, NGRN, NHP2, NIFK, NIPSNAP1, NIPSNAP3A, NLGN2, NLGN4Y, NLRC3, NLRP2B, NLRP9, NME1, NME2, NME6, NMRAL1, NNMT, NOC2L, NOL8, NOL9, NOMO1, NOS1AP, NOVA2, NOXO1, NPEPPS, NPIPA1, NPIPA8, NPIPB11, NPIPB2, NPIPB4, NPIPB5, NPM1, NPRL3, NPTN, NPTXR, NPY2R, NR1D1, NR2F1, NRAS, NRBP2, NRG2, NRM, NSA2, NSD1, NSD3, NSG1, NSUN6, NT5DC1, NUDT16L1, NUDT21, NUMB, NUP214, NUP85, NUPR2, NUTM1, NUTM2F, NVL, NXPE2, OBI1, OGG1, OLA1, OLFML2A, OR9A2, ORC5, ORMDL1, OSMR, OSTF1, OTUD3, OVCA2, OVOL3, OXTR, P2RY11, P2RY14, PABIR1, PACS1, PAFAH1B2, PAIP1, PAPOLG, PAQR3, PAQR7, PAQR8, PARVB, PATL1, PATL2, PAXIP1, PBOV1, PBRM1, PBX1, PCBP1, PCDH12, PCDH18, PCDHAC2, PCDHB9, PCDHGA1, PCDHGA11, PCDHGA4, PCDHGB3, PCDHGB6, PCGF5, PCMT1, PCMTD1, PCNA, PCP2, PCP4, PCP4L1, PCYT2, PDCD1LG2, PDCL, PDHB, PDHX, PDIA3, PDIA4, PDIA6, PDLIM7, PDS5A, PDXP, PDZD9, PEDS1, PEF1, PELI3, PELO, PEX39, PFDN5, PFKFB3, PGAM1, PGAM5, PGGT1B, PGM2L1, PGRMC2, PHACTR4, PHB1, PHC3, PHF6, PHF8, PHIP, PHOSPHO2, PHYHD1, PHYKPL, PIEZO1, PIGG, PIGL, PIGN, PIGO, PIK3C2B, PIM3, PIP5K1C, PISD, PJA1, PJA2, PKD2, PLAAT3, PLAGL2, PLCXD3, PLEC, PLEKHM3, PLIN4, PLK1, PLPPR1, PLRG1, PLSCR1, PLXNB2, PML, PNKD, PNMA1, PNOC, PNPLA2, PNPLA8, PNRC2, POGZ, POLE3, POLH, POLK, POLR2G, POLR2K, POLR2L, POLR2M, POLR3A, POLR3C, POLR3D, POLR3K, POMK, POP7, POU2AF3, POU5F1B, POU5F2, PPA1, PPFIA3, PPFIA4, PPHLN1, PPIA, PPIG, PPM1E, PPM1L, PPP1CA, PPP1CB, PPP1R11, PPP1R2, PPP1R3E, PPP2R2B, PPP3CA, PPP4R1, PPP4R2, PPT1, PPTC7, PRADC1, PRC1, PRDX1, PRDX2, PRDX3, PRELID1, PRKAA1, PRKAA2, PRKAR1B, PRKG1, PRKN, PRKX, PRMT3, PROS1, PRP4K, PRPF39, PRPS1, PRR13, PRR36, PRRC2A, PRRT1, PRRT2, PRRT3, PSAP, PSG11, PSG2, PSG4, PSG5, PSIP1, PSKH1, PSMB10, PSMB6, PSMB8, PSMC2, PSMC3, PSMD12, PSMD13, PSMD14, PSMD2, PSMD6, PTAR1, PTEN, PTGDR, PTMA, PTP4A2, PTPRCAP, PTTG1IP, PUF60, PURB, PVRIG, PXDC1, PYM1, QRFP, QRFPR, QTGAL, R3HDM4, RAB33A, RAB39B, RAB8B, RAB9B, RABIF, RABL2A, RACK1, RAD23A, RAD54L2, RAMAC, RAN, RANBP6, RASEF, RASGRP1, RASSF9, RBAK, RBCK1, RBM15, RBPJ, RBPMS, RCE1, RCOR3, RDH12, REEP5, RFT1, RFWD3, RFX1, RFX5, RGL4, RGMA, RGP1, RGPD2, RGS7BP, RICTOR, RILP, RIMKLB, RIMOC1, RIMS2, RING1, RIOX2, RLIG1, RLIM, RMI1, RMP64, RNASE10, RNASEK, RNASEL, RNF111, RNF113B, RNF123, RNF144B, RNF152, RNF34, RNF44, RNF5, RNF6, RNPC3, ROBO2, ROMO1, RPE, RPF2, RPGR, RPL10A, RPL13, RPL13A, RPL14, RPL15, RPL17, RPL19, RPL23, RPL23A, RPL24, RPL26, RPL27, RPL35, RPL36, RPL37A, RPL4, RPL5, RPL7, RPL8, RPLP2, RPP21, RPS10, RPS12, RPS14, RPS15A, RPS18, RPS23, RPS25, RPS27A, RPS27L, RPS6KC1, RPS8, RPS9, RPSA, RPUSD2, RRAGA, RRM1, RSBN1L, RSL1D1, RSL24D1, RSPRY1, RTL10, RTL5, RTL8A, RTN4, RTN4RL1, RUBCN, RUFY2, RUSC1, RXRB, S100A13, S1PR3, SAE1, SAFB2, SAMD14, SAMD4B, SAMD9, SAMTOR, SARAF, SASS6, SBK1, SBNO1, SCAF1, SCAF11, SCAF4, SCAMP5, SCART1, SCLT1, SCP2, SCUBE2, SDHB, SDHD, SDSL, SEC16A, SELENON, SELENOT, SEMA4D, SENP2, SEPTIN9, SERBP1, SERINC4, SERPINA1, SERPINA3, SESN3, SETD1B, SETD5, SETD7, SEZ6L2, SF3A2, SF3B6, SFI1, SFT2D2, SGCE, SGPP1, SGTB, SH2B1, SH3BP5L, SH3RF3, SHANK3, SHISA7, SHISA9, SHOC1, SHPRH, SHROOM4, SIDT2, SIGLEC9, SIMC1, SIPA1L3, SKA2, SKIC2, SLC10A5, SLC10A6, SLC14A2, SLC16A13, SLC16A9, SLC18B1, SLC22A13, SLC22A14, SLC22A25, SLC24A5, SLC25A18, SLC25A30, SLC25A33, SLC25A36, SLC25A4, SLC25A45, SLC25A46, SLC26A1, SLC26A11, SLC26A5, SLC27A1, SLC27A4, SLC29A2, SLC30A4, SLC35A3, SLC35A4, SLC35B2, SLC35F1, SLC37A3, SLC38A9, SLC39A10, SLC46A3, SLC47A2, SLC48A1, SLC4A10, SLC4A1AP, SLC4A5, SLC50A1, SLC60A2, SLC71A1, SLC9A4, SLC9A6, SLC9A8, SLC9A9, SLCO3A1, SLFN12, SLFNL1, SLIRP, SLX4, SMAD2, SMARCA4, SMARCAD1, SMARCC1, SMG1, SMG8, SMIM12, SMIM14, SMIM15, SMIM29, SMIM34, SMIM5, SMLR1, SMYD3, SMYD4, SNAI1, SNAI3, SNAPC3, SNAPC4, SNCG, SNED1, SNRK, SNRPC, SNRPD1, SNX12, SNX17, SOCS1, SOD1, SOX12, SOX2, SP110, SP140L, SP2, SP3, SP5, SPACA6, SPACDR, SPART, SPATA2, SPATA21, SPATA31C1, SPATA31G1, SPATA46, SPC25, SPCS3, SPDYE3, SPDYE5, SPIN2A, SPINDOC, SPINK6, SPIRE1, SPN, SPPL2C, SRARP, SRGAP3, SRL, SRP9, SRPRA, SRPRB, SRRM2, SRRM3, SRRM4, SRRM5, SRSF12, SSBP3, SSH2, SSNA1, SSR4, ST6GALNAC3, ST6GALNAC6, ST8SIA3, STARD5, STAT3, STH, STOML2, STT3B, STX12, STX16, STX17, SUB1, SUCLA2, SULT1A2, SULT4A1, SUMO1, SUMO3, SUPT4H1, SURF2, SUZ12, SWAP70, SYCE2, SYNCRIP, SYNE3, SYNJ2BP, SYT12, SYT3, SZT2, TAC3, TAC4, TACC1, TACC2, TAF1, TAF1D, TAF5, TAF8, TAGLN3, TANC2, TANGO2, TARS3, TAS2R3, TAS2R30, TASOR, TATDN3, TBC1D10B, TBC1D2B, TBC1D8, TBC1D8B, TBC1D9B, TBCD, TCAP, TCEAL1, TCEAL8, TCP11L2, TCTN1, TDG, TDRD6, TEKTIP1, TET3, TEX10, TEX264, TEX47, TGM2, TGOLN2, TGS1, THAP12, THAP5, THAP8, THRSP, THYN1, TIAL1, TICAM1, TIGD3, TIMM17A, TIPRL, TK1, TKFC, TKT, TM6SF2, TMA7, TMBIM4, TMC2, TMCO1, TMED10, TMED7, TMEM120B, TMEM126A, TMEM145, TMEM150C, TMEM151A, TMEM158, TMEM163, TMEM167B, TMEM17, TMEM184B, TMEM212, TMEM218, TMEM221, TMEM237, TMEM242, TMEM250, TMEM45A, TMEM51, TMEM52B, TMEM60, TMEM64, TMEM68, TMEM69, TMEM86B, TMEM8B, TMEM9, TMEM9B, TMPRSS12, TMSB15B, TMSB4X, TMTC3, TMX2, TMX3, TMX4, TNFAIP2, TNFRSF4, TNFSF13, TNIK, TOGARAM1, TOMM6, TONSL, TOP1MT, TOPORS, TOR4A, TPCN1, TPM3, TPPP, TRA2A, TRA2B, TRAPPC12, TRAPPC14, TRAPPC9, TRIAP1, TRIM17, TRIM27, TRIM33, TRIM66, TRIM72, TRIR, TRMT10B, TRMT10C, TRMT112, TRMT5, TRMT9B, TRNAU1AP, TRPC1, TRPV1, TRRAP, TRUB1, TSGA10, TSHZ2, TSLIG3B, TSPAN18, TSSC4, TSSK4, TTC3, TTC34, TTC7B, TTLL13, TTLL3, TUBB3, TUFM, TUG1, TUT4, TVP23B, TVP23C-CDRT4, TWF1, TXLNB, TXNDC11, TXNL4A, TYW5, U2AF1, UAP1L1, UBA3, UBA52, UBAP1L, UBAP2L, UBC, UBE2G2, UBE2J1, UBE2M, UBE2QL1, UBE2V1, UBE2V2, UBE3B, UBL5, UBL7, UBN2, UBR3, UBTD2, UBXN6, UCKL1, UFC1, UGP2, UGT8, ULK1, UMAD1, UNC79, UQCR10, UQCR11, UQCRFS1, UQCRH, UROS, USF3, USP1, USP12, USP24, USP25, USP49, UTP14C, VAMP4, VBP1, VCPIP1, VDAC1, VDAC2, VIRMA, VN1R1, VPS11, VPS13A, VPS13B, VPS26C, VPS37B, VPS52, VPS54, VPS8, VSTM4, WASF2, WDPCP, WDR19, WDR27, WDR33, WDR36, WDR43, WDR55, WDR73, WDR89, WDR93, WDTC1, WHAMM, WIPF2, WNK2, WNT10B, WRN, XKR6, XPA, XPO6, XRCC4, XRCC6, XTBD1, YAE1, YDJC, YIF1B, YIPF5, YIPF6, ZBED11, ZBED4, ZBED5, ZBED8, ZBED8L, ZBTB10, ZBTB20, ZBTB40, ZBTB41, ZBTB48, ZBTB6, ZBTB7C, ZC3H11D, ZC3H12C, ZC3H4, ZCCHC14, ZCCHC17, ZCCHC4, ZDHHC16, ZDHHC21, ZFC3H1, ZFHX2, ZFP28, ZFP3, ZFP36L2, ZFP41, ZFP57, ZFP91, ZFYVE9, ZGRF1, ZHX2, ZIK1, ZKSCAN4, ZKSCAN5, ZMAT1, ZMIZ2, ZNF107, ZNF12, ZNF138, ZNF142, ZNF148, ZNF160, ZNF17, ZNF180, ZNF182, ZNF189, ZNF197, ZNF217, ZNF22, ZNF221, ZNF227, ZNF230, ZNF24, ZNF248, ZNF25, ZNF250, ZNF254, ZNF267, ZNF273, ZNF276, ZNF285, ZNF292, ZNF316, ZNF318, ZNF326, ZNF333, ZNF334, ZNF335, ZNF33A, ZNF341, ZNF347, ZNF383, ZNF397, ZNF407, ZNF415, ZNF439, ZNF441, ZNF449, ZNF454, ZNF468, ZNF469, ZNF470, ZNF480, ZNF483, ZNF485, ZNF487, ZNF491, ZNF507, ZNF511, ZNF519, ZNF524, ZNF526, ZNF527, ZNF546, ZNF548, ZNF551, ZNF552, ZNF555, ZNF557, ZNF564, ZNF566, ZNF569, ZNF570, ZNF571, ZNF583, ZNF592, ZNF594, ZNF597, ZNF605, ZNF611, ZNF614, ZNF615, ZNF621, ZNF622, ZNF623, ZNF630, ZNF646, ZNF654, ZNF655, ZNF66, ZNF660, ZNF662, ZNF665, ZNF674, ZNF678, ZNF681, ZNF692, ZNF7, ZNF701, ZNF706, ZNF721, ZNF736, ZNF74, ZNF764, ZNF765, ZNF77, ZNF770, ZNF774, ZNF776, ZNF785, ZNF789, ZNF808, ZNF814, ZNF816, ZNF830, ZNF84, ZNF841, ZNF844, ZNF846, ZNF852, ZNF875, ZNF891, ZNG1C, ZNHIT2, ZNRF3, ZSCAN1, ZSCAN12, ZSCAN22, ZSCAN25, ZSCAN26, ZSCAN30, ZSWIM9, ZYG11B, ZYX
Column: 13104_2018_3594_MOESM2_ESM.xlsx-OutASD1C-Unnamed_73
Caption: This data is part of a large RNA-Seq repository on post-mortem human brain tissue (**3**)  Additional file 2. The constructed networks from the Parikshak et al. dataset [19]

Paper: PMC6050725 (part 5 of 8)
